Paper: PMC5178093
Gene lists read by software from the paper's tables and supplementary files (Rummagene). Names were converted to human gene symbols, whatever the organism studied; row order is not kept.

Column: 12864_2016_Article_3374.nxml--Gene_Name
Genes (35): CLEC4E TIMD4 LTA PRLR CXCR4 TNFSF8 CD180 SPP1 FCER2 CD37 DOK3 SUSD2 PDIA2 CXCL13 BANK1 SSC4D CXCR5 FCRL1 CD19 TNFRSF13C SIT1 FCRL3 PGLYRP2 FCRLA AKAP5 ENPP7 FCAMR LTB CD79B KLRF1 SOCS1 P2RY8 TLR10 BDKRB1 CCL19
